Paper: PMC10618115
Source: Rummagene, which extracts columns of genes from supplementary tables. Genes are given as human symbols even where the study used another organism, and not in the table's order.

Column: mmc2.xlsx-Supplementary_Table_9-Unnamed_2
Caption: Supplementary material
Genes (7): CXXC5, IFI44L, MATR3, PAIP2, POU5F1, PSD2, RHEX

Column: mmc2.xlsx-Supplementary_Table_10-Unnamed_1
Caption: Supplementary material
Genes (15): AGO2, ANKRD11, ARID1B, DDR1, EYA2, MATR3, MSL2, PMVK, POLR2J3, RB1, SRP68, TSHZ2, ZMYND8, ZNF83, ZNRF3

Column: mmc2.xlsx-Supplementary_Table_10-Unnamed_2
Caption: Supplementary material
Genes (15): CACNA2D3, CDH23, ERC2, EYA2, PAK1, PBXIP1, PREPL, PTK2, STAG1, TBCD, UBE2D2, ZMYND8, ZNF28, ZNF525, ZNRF3

Column: mmc2.xlsx-Supplementary_Table_11-Unnamed_2
Caption: Supplementary material
Genes (7): HMGB1, LMAN2L, LRRC34, PHC3, RPL22, SKIL, SPATA16
